Source: Rummagene, which extracts columns of genes from supplementary tables. Genes are given as human symbols even where the study used another organism, and not in the table's order.

Genes (7): ARSB, CLEC9A, COLEC11, GSTM5, HLA-DPB1, POU2AF1, ZBTB12
Column: IEPI_16_2358744.nxml-Table_2-Genes

Paper: PMC11370964
